Paper: PMC12517414
Source: Rummagene, which extracts columns of genes from supplementary tables. Genes are given as human symbols even where the study used another organism, and not in the table's order.

Column: IENZ_A_2561678_SM0205.docx-3-Table_4_Bond_Lengths_for_al1_1; IENZ_A_2561678_SM0205.docx-4-Table_5_Bond_Angles_for_al1
Genes (8): C12orf57, C2, C3, C4A, C5, C6, C7, C9

Column: IENZ_A_2561678_SM0205.docx-4-Table_5_Bond_Angles_for_al1_1
Genes (6): C2, C3, C4A, C5, C6, C7

Column: IENZ_A_2561678_SM0205.docx-4-Table_5_Bond_Angles_for_al1_2
Genes (6): C12orf57, C2, C3, C6, C7, C9

Column: IENZ_A_2561678_SM0205.docx-6-Table_7_Torsion_Angles_for_al1
Genes (5): C2, C3, C4A, C6, C7

Column: IENZ_A_2561678_SM0205.docx-6-Table_7_Torsion_Angles_for_al1_2
Genes (9): C12orf57, C2, C3, C4A, C5, C6, C7, C9, SUPT20H

Column: IENZ_A_2561678_SM0205.docx-6-Table_7_Torsion_Angles_for_al1_6
Genes (5): C12orf57, C7, C9, PLAC8, SUPT20H
